Paper: PMC10613965
Gene lists read by software from the paper's tables and supplementary files (Rummagene). Names were converted to human gene symbols, whatever the organism studied; row order is not kept.

Column: oead104_supplementary_data.docx-1-Case; oead104_supplementary_data.docx-2-Ctrl-DCM
Caption: dysfunction (CTRCD) group. The specific drugs used in the control group are listed in **Supplementary material online**  Click here for additional data file
Genes (8): C5 C6 C12orf57 C9 C4A C7 C3 C2
